Source: Rummagene, which extracts columns of genes from supplementary tables. Genes are given as human symbols even where the study used another organism, and not in the table's order.

Genes (480): FBRS, SEMA5B, NUP205, ZKSCAN1, EPC1, RGS9, ALKAL2, CCDC57, CDYL, HLA-DRA, C3orf70, SH3RF3, ESRRG, CKM, ANXA4, FAAP100, NPDC1, ZNF850, DNER, STRA6, KPNA4, TSC22D4, DNAJB13, CD81, TRRAP, MYH10, LZTFL1, ANO6, WDFY4, SERPINF2, HLA-DQA1, PDE4B, RCOR1, KIZ, CHSY3, KIF16B, FIGLA, ZSWIM6, FOXJ3, RHAG, ANKRD33, NTNG2, PPP2R2B, MKNK2, IFFO2, NKD2, RPTOR, NME9, FEZ1, MRPL48, NEGR1, ATP2C2, SIRT1, DOCK10, FXYD2, RBM33, SUFU, POLR3B, ZNF423, CNOT4, HLA-DRB1, DRICH1, GUCY1A2, GRM8, ARPC1A, PLCB1, CYP3A5, SYT14, FHIT, NKX2-4, GSN, AUTS2, SNTA1, PRICKLE2, MAP4K3, SMARCA4, CGRRF1, PFKFB2, IQCJ-SCHIP1, ADGRF3, TTYH2, PDE7B, SIL1, CELF4, CDK5RAP2, ADCY5, TYW3, ATOSA, BBS10, LDB2, ITPR3, ERBB4, SOX6, PDE3A, TESMIN, CCSER1, FRY, ZNF618, DLG2, TAFA1, RUNX1, MCF2L2, THSD7B, EFCAB8, ZNF385B, NLRP4, SERTAD4, CDC14B, HMGCL, TCF4, BTBD9, SCRIB, ZBTB47, AFG1L, RGL1, SETX, NAV3, ABHD2, METTL4, ABI3BP, CTC1, PLA2G4A, SH3YL1, COMMD7, MYO16, HBE1, MCM2, UBE2Q1, TULP4, FAT1, AFF1, FGD4, DENND2B, RARS1, HTR1D, PI4KA, STAG3, CCDC138, FBXO46, LYPD6B, AKAP12, PDE10A, SYN3, PKNOX2, GRIN2A, SLC45A2, CPAMD8, COA4, RORA, NUTM2G, TDRD10, PTPRG, ZNG1B, DCC, ZNF764, FZD6, SP140L, CLCN2, ANK3, ROBO2, FIP1L1, HDAC9, SPAG16, FLT1, CACNA1C, CP, VIPR2, CHRNA3, CABLES1, RTN2, GALR2, SORCS1, OCA2, PTK2B, TANC1, KLK3, PRKD1, DCDC1, GNB3, CCRL2, EML6, KCND3, STX8, ITGA5, CHRNB2, KCNQ5, TASOR, GRAP2, MORF4L1, KIRREL3, ODAD2, CHRNA5, CNOT10, CHRNA7, TYR, VIRMA, ESYT3, TSPAN10, ZBBX, SGCD, ITGAL, CHRNB4, TPCN2, PHF21A, PRDM15, BTBD16, GALNT18, FCGR2A, STXBP6, ACP1, TTC7A, TEX2, FAT3, MTA3, PDE6G, LAMA3, DGKB, KCNMA1, NBAS, FOSL2, ULK4, TCP11L2, FGFR2, HERC2, KAZN, SELENOI, PRXL2C, CNR2, ACOXL, DOK7, TMEM132B, MACROD2, RBBP6, LRIT1, HDAC1, KLRG1, PARP15, DNMT3B, SHANK1, DNM1L, TBP, DNAJB1, OSBPL8, SCNN1B, RPS10-NUDT3, GLRX3, MPPED2, RAB14, FOXD4L1, PPP2R2C, BAHD1, ZNF394, ZSCAN21, PPP6C, MAP2K7, XPNPEP3, PCYT2, MYO5A, ATG3, KCNB1, PILRA, QRSL1, GBE1, SEC24D, PABPC3, AFF3, WWC1, NCKAP5, CPNE4, ZMYND8, GOLGA8F, STAT5A, PDE4D, KCTD1, R3HDM1, B4GALT2, UGGT1, GNB2, OTOR, ABCC2, MXI1, SLC35D2, CEP78, ZBTB32, ZNF610, RBFOX1, C2orf68, MMP3, NUDCD1, WDR81, GRAMD4, STPG1, CALCB, CDH4, CAMTA1, PRDM4, HLA-DRB5, BDH2, ARHGEF10L, CHRNG, PPP4R2, IMMP2L, DLGAP1, CNTN5, CCDC137, TMTC2, XRN2, RTN4IP1, TSHZ2, NINJ1, RXRA, IVD, SOX5, TUNAR, LCT, GRID2, ACVRL1, RABGAP1, HEATR3, CD96, SARAF, LRGUK, LTBP1, TXNRD2, FANCI, KIF9, ESR1, MSI2, CLDN10, KCNH8, FRMD4A, NAF1, LTBP2, SIX5, FBXO16, APBB2, KIF26B, UBXN4, KCNQ4, NKAIN2, MYOF, FBXO21, ALG5, TPRA1, SCARA5, GGTA1, SLC47A1, ZNF789, DPP9, SPOP, CHAT, MYO3B, PARVB, HERC1, EIF4G1, PPIG, GABRB3, DISC1, NAGLU, PES1, NECTIN1, SUMF1, ZFPM2, SPRY2, TRIM35, CHRND, PIWIL3, IFI44L, FUCA1, AKR1B10, AGFG2, RPUSD2, DOK6, BMP3, RMDN3, PDE1A, LARGE1, ARPP19, SLC12A7, PODXL, NT5DC1, ZCWPW1, GARIN1B, CLASP1, CCR3, TNPO2, DMPK, EYS, ZNF510, DSCAML1, NOSTRIN, TOGARAM2, MOGAT3, SPACA7, SLC12A9, CNTN4, SKIL, MITF, FIS1, ERC2, NUP35, TDP1, SMYD2, ITGAD, PSMD2, CTNNB1, CMIP, ITPR1, HEY2, ABCC4, MCM6, TAFA5, FER, RCAN2, NRG3, CD80, CER1, PTH2R, ECE2, ARID1B, PLCE1, NOS1AP, SH3GL3, MGST1, CPE, TMEM154, ENOX1, RPS5, DOCK1, LSAMP, ZAN, CSMD1, KLHL8, RSPH6A, CCDC9, ETV5, HABP4, ERCC2, TRAF3IP3, CA10, L3MBTL4, AMPD3, CCR2, IL20RB, RLBP1, SACK1D, RPS6KA2, XKR7, DMWD, IL6R, FYCO1, VASP, ZW10, IGF2BP2, AADACL4, RAB3A, MSMO1, PAAF1, ICE1, UNC13A, HLA-DQB1, TRHDE, TXNRD1, AAK1, TMEM161B, SLC35F3, GPM6A, RASGEF1B, MCOLN2, NPLOC4, TEAD4, MUC17, BANK1, PBX1, JMJD1C, DCDC2, TMEM117, USH2A, ZNF782, IRF4
Column: cir-145-134-s002.xlsx-S_Table10-Unnamed_3

Genes (554): CCDC170, CHN1, HLA-DRA, WDR37, AQR, CSTPP1, CELF6, TULP4, XIRP2, PRR5-ARHGAP8, CDRT15, MYO3B, ZNF837, ACP1, CHTF8, AFF3, ZNF354B, SLC26A11, TENM2, MTHFD1, UTP4, ZC2HC1A, PDE11A, PKD1L1, HS3ST5, SUSD6, MBNL2, XPNPEP3, SDK1, SYN3, CYP3A4, PTPN6, RAPGEF5, WDFY1, DOCK1, POC1A, PTPRD, RHBDD1, SOX6, ATOSA, ABCC1, TMEM129, TMIGD1, TAAR8, HEXA, FAM20C, SNAP91, LTBP2, ERBB4, NETO1, SLC12A9, RAB6B, RIMS2, DEAF1, SLC39A8, TYR, SLC35G2, AGTR1, FAT3, GLUD1, PRICKLE2, HYKK, PKHD1, CNTN4, FASTKD4, DYNC1LI1, GRID2, ADGRE2, STAG1, CHRNB4, RRP9, ITPR1, RPS6KL1, RPH3AL, PLEKHA7, TYW1, PDE4D, SPSB4, CCRL2, VIPR2, RGS22, RBFOX1, PSMB2, ARHGAP20, RBPJ, CDH20, BMP3, DNAH11, TERF2, PRKCB, FOXP4, SLCO2A1, BLMH, HLA-DQA1, MYO16, RPS27L, APOH, KCNB1, ZKSCAN1, ABI3BP, CADM2, PLCE1, CSMD3, PRKG1, ACTG1, CAVIN1, FAM117A, NLRP7, ABCA5, ADARB2, MBOAT1, PLS1, KANK1, PALM2AKAP2, CYP3A43, IMMP1L, GABRA6, ACIN1, RGR, JMJD1C, HEATR5A, FYCO1, CFAP263, DGKB, PTPRN2, COL8A1, RSPH6A, CCR9, KCNMA1, PROX2, SLC35F3, FNDC1, CEP152, FOXA3, RSPO2, NRXN3, AREL1, GNB3, IQCJ-SCHIP1, NEK10, CDK5RAP2, C12orf57, NR5A2, TIAM2, CSNK1G3, LSAMP, TAL1, NAALADL2, EIF4G3, GSK3B, MEIS1, LUZP1, USP2, HLA-DQB1, P3H3, CCR2, JARID2, EPB41, MITF, PDE4B, VIRMA, AP3S2, BMI1, OCEL1, ZNF367, EIF2B3, SNX19, MKNK2, KRT25, DCTD, COG8, FXYD2, DNMT3B, MSI2, IMPG1, LRGUK, TJP2, ALKAL2, GPC6, MFN1, DCC, DMRT1, STAT5A, CHRDL2, ESR1, BFSP1, MTHFD2, MYO1G, TRAK1, DLST, MAML2, NYNRIN, WWOX, SIX5, SAMD4A, TENM4, FAM53A, DNER, RXRA, RAD51B, TRIT1, SLC52A1, DLGAP1, NOS1AP, STK35, PHF21A, SUMF1, PIWIL1, GRIN2A, AKAP5, HNRNPR, FXN, DNAH9, SMYD2, GNG7, ERGIC3, CHRNA7, TMOD1, SNTB2, SH3YL1, RDH5, EFEMP1, DLG1, PHF20, SLC6A20, LAMTOR4, GTSF1, ESYT3, CDC14B, TNFSF11, DSCAML1, SPAG4, NAA16, CCDC137, ULK4, PHPT1, BAG2, HAUS8, KPNA4, DMWD, NCK1, PDE6G, LINS1, HNRNPA2B1, DNMT3L, RFX3, GBE1, SACM1L, ZFAND3, FOCAD, PIWIL2, CUX1, TRPM1, ZNF3, DCDC1, C4orf36, LIMD1, PRXL2C, UBAC1, PAAF1, TMEM181, SLBP, TANC1, BRIP1, FAM131A, GPHN, GSN, PCNX2, SH3GL3, ETV5, CDK6, ITGA5, RIMBP2, ZNF451, PLCL2, PRKN, CAMK1D, ZSCAN21, CTNNA3, SPATS2, POLR3B, ECE2, CYTH3, QRSL1, ART5, ATR, SCN9A, NACAD, TMEM161B, NCOA3, ASAP3, LRRC23, GLRX2, CPNE4, IKZF2, FOXN3, CAPRIN2, RLBP1, CCM2, TCP11L2, FAAP100, EYS, SYT14, RWDD4, SERPINF2, GABRB2, CHD7, SHISA6, FHIT, PPP4R4, DHX16, STOX2, FIS1, R3HCC1L, NUTM2G, MYO5B, SAMSN1, KIAA1586, SLC47A1, PHB2, ZAN, NDST3, TIMD4, SIL1, SYMPK, YBX1, SP4, MTMR2, NMRK2, CNTLN, N4BP2L2, RUNX1T1, SYT17, NIP7, TEX2, ATP2C2, ACAA2, SCG3, EIF4G1, APOL4, ASTN2, TOX3, DPP9, EFCAB6, ABHD2, DMPK, NBEA, HLA-DRB1, CNPY4, LAMA2, ARHGEF7, PSMD2, LONP1, RAB8B, PRDM11, TACC3, RABGAP1, LPCAT3, LARGE2, CD81, ESRRB, TCF7L2, IRF4, CSMD1, MOGAT3, IL6R, PPP2R3A, MICU1, GLCCI1, C1QTNF5, FBXO46, CRIPTO, TBCE, AFG1L, RFC3, ATG3, CREB5, PATJ, COL13A1, NUP58, ROBO2, LRRC4C, CTC1, VPS4A, CPXM2, PDE1C, FEZ1, FCF1, TSPAN10, HK1, MYO5A, CDYL, ESRP1, NPLOC4, TOMM20, CA10, LCP2, MYH14, FARS2, CCSER1, GNB5, SLC6A1, CRTC1, CHRNG, CER1, ZMAT4, ZNF215, FZD6, SEC63, RTN4IP1, DDX10, PITPNA, NANOS3, TOR1AIP1, GALNT16, XRN2, SYT3, UBE2D3, PDCD5, PCDH7, CHODL, SULF2, TSPAN1, MCC, WDR72, GABRB1, ANKS1B, PLD5, STXBP6, C1orf21, NIM1K, LRRC8B, OCSTAMP, ATP7B, SRL, FLT1, RYR3, RCSD1, HLA-DRB5, CPNE1, ADAMTS12, LARGE1, IGF2BP3, HIBADH, MAST2, IL20RB, BTBD9, KIZ, P3H4, DNAJC24, PDE3A, SETBP1, TXNRD2, VPS53, CDK11A, MEF2C, ICOSLG, GLP2R, PRSS56, QPCTL, CSE1L, OSBPL8, NUCB2, HAS3, ELP4, ADAMTS7, MAP2, LZTFL1, SPATA22, PMS2, BCL2L10, SNTG2, RASGEF1B, PILRA, AURKB, PML, ZNF516, MCM7, NLRP2, LRIT2, PPFIBP2, CD80, FGFR2, PTPN14, ASB7, PLCB1, KCNQ3, ZNF782, COL28A1, ARHGAP15, USP10, CELSR3, RBL1, COPS6, GALNT17, XCR1, FGD4, NTSR2, KCNG1, SSH1, CARMIL1, ARHGEF10L, METTL4, CHD2, ISM1, WDR81, COL26A1, MED17, PAX6, CACNA1A, NXNL2, TTC28, HTR1D, MLXIP, LHFPL4, SRFBP1, PTK2B, CDHR1, SORCS2, DUSP7, DDX11, SLC36A1, EGLN3, AFF1, PDF, RAPGEF2, TMED6, TDRD3, BAALC, TMTC2, YLPM1, MAPK8IP1, CTNNB1, MGMT, PLA2G1B, NKX2-2, EIF3E, STAU2, EPHB2, NKX2-4, ARPP19, ORMDL2, L3MBTL4, DLG2, MMP15, SLC25A13, SOST, HAAO, AGAP1, LRIT1, MEGF6, AZGP1, YTHDC2, MYO1C
Column: cir-145-134-s002.xlsx-S_Table11-Unnamed_3

Genes (15): ITPR1, CTNNB1, HLA-DQA1, MEF2C, SH3YL1, OCA2, IRF4, TJP2, ACTG1, DMPK, SLC45A2, GNB2, EIF2B2, GNB3, RASGEF1B
Column: cir-145-134-s002.xlsx-S_Table12-Supplemental_Table_12_Comparison_of_finemapped_genome-wide_significant_loci_across_the_retinal_vascular_density_and_FD_associations

Genes (17): ACTG1, RASGEF1B, GNB2, DUSP22, IRF4, DMPK, SH3YL1, GNB3, EIF2B2, ITPR1, OCA2, HLA-DQA1, TJP2, SLC45A2, MEF2C, POU2AF3, CTNNB1
Column: cir-145-134-s002.xlsx-S_Table15-Unnamed_7

Paper: PMC8746912
